Paper: PMC8057295
Source: Rummagene, which extracts columns of genes from supplementary tables. Genes are given as human symbols even where the study used another organism, and not in the table's order.

Column: ijmm-47-06-04939.nxml--Mammalian_gene
Caption: Several dozen target genes of GLI1-3 have been identified, which are summarized in **Table II**  Sonic Hedgehog signaling target genes and their impact on cells or the SHH pathwayABCG2ALDH1A1BCL2BIRC5BMP4CCND2CD24CDH2CDK1FGF3/4FOXM1GLI1HDAC1HHIPJAG1MMP7MYCNNANOGPAX6/7/9PTCH1SNAI1SOX2VEGFA
Genes (6): PTCH1, GLI3, SHH, SMO, GLI1, GLI2

Column: ijmm-47-06-04939.nxml--Gene
Genes (21): GLI1, SOX2, PTCH1, BCL2, CCND2, HHIP, BMP4, MYCN, MMP7, JAG1, BIRC5, HDAC1, NANOG, SNAI1, ABCG2, CDK1, VEGFA, CDH2, FOXM1, ALDH1A1, CD24
